Paper: PMC7774966
Gene lists read by software from the paper's tables and supplementary files (Rummagene). Names were converted to human gene symbols, whatever the organism studied; row order is not kept.

Column: fphar-11-595254.nxml--Abbreviation
Caption: AD. The top 10 hub genes with higher degree of connectivity were shown in **Table 4**  Top 10 hub genes with higher degree of connectivityAPPACHETNFPTGS2HTR1AMAPTGRIN1CHRNA4COMTESR1
Genes (41): HSP90AA1, CDK5, PPARG, HTR1A, GSK3B, IKBKB, GRM2, PTGS2, CHRNA4, NOS2, MAPK10, GRIN1, PDE4B, TNF, ACHE, BACE1, HRH3, CHRNA7, MAPK8, CHRM1, ADORA2A, HTR6, PDE4A, APP, ESR1, PIN1, MAPT, HTR4, SIGMAR1, GABRG1, COMT, BCHE, CHRM2, IDE, HTR2A, HTR3A, PPID, MAOB, ALOX12, HMGCS1, ACAT1

Column: fphar-11-595254.nxml--Target
Caption: AD. The top 10 hub genes with higher degree of connectivity were shown in **Table 4**  Top 10 hub genes with higher degree of connectivityAPPACHETNFPTGS2HTR1AMAPTGRIN1CHRNA4COMTESR1
Genes (10): COMT, ESR1, ACHE, GRIN1, PTGS2, HTR1A, CHRNA4, MAPT, APP, TNF
